Paper: PMC12105889
Source: Rummagene, which extracts columns of genes from supplementary tables. Genes are given as human symbols even where the study used another organism, and not in the table's order.

Column: AH2025-2179600.nxml-Table_3-p_value
Genes (13): A1BG, A2M, AGT, AHSG, APOA1, APOA4, AZGP1, C3, CP, GC, HPX, ORM1, ORM2
